Gene lists read by software from the paper's tables and supplementary files (Rummagene). Names were converted to human gene symbols, whatever the organism studied; row order is not kept.

Genes (195): DYRK2 MIEF1 MMGT1 ZBTB4 PURB PTBP2 POGLUT3 STAT6 RCOR1 DDX3X G3BP2 NUFIP2 TMED5 TRIM2 LPCAT1 NHLRC3 CPA4 PACS2 FKBP1A NEUROD2 FOXO1 KATNAL1 PPP2R5E SMC1A GPAT4 DYNLL2 GRB2 ACVR1B ALCAM HEPHL1 CRY2 TENT4B RPS6KA5 MSI2 MBD2 PSPC1 IGF1R QKI PHLPP2 KLHL15 CAPRIN2 ETS1 PEG10 DDIT4 KLF6 MXD1 KRAS RPS6KA3 ELL2 ZNF652 SYT1 YAP1 RNF182 TAOK1 NAP1L1 CBX7 PPIF TFDP2 RAB3GAP2 TGFBR3 ZFP36L2 C2orf69 ZNF566 PDP2 ARF6 SOCS6 TNFAIP3 ARRDC3 BRWD1 MIDEAS BMAL1 IGF2BP1 ZFP36L1 CDKN1A RORA PDGFB RLIM SLC25A37 TJAP1 MTUS1 OBI1 CELF1 THBS1 PLAGL2 NLK DUSP5 RIMOC1 HIF1AN PPP1R15B MAP2K4 CDC42EP3 POLR3D NME4 NFIB CALU ZBTB20 TXLNG TBL1XR1 CTDNEP1 PPARGC1A PTBP3 GATM UGGT1 PTGR3 PLPP3 MDM4 RNF38 FIGN DSTYK CCND1 SCD BZW1 STT3B NACC1 KIAA0930 PRNP PCGF3 TGIF2 TMEM170A OSBPL8 KRABD4 LRATD2 TNPO1 GDNF FSD1L WEE1 MAP3K4 PHC3 TNRC6B ZNF268 SMCR8 CLDN12 SESN3 DYRK1A CCNG1 FNDC3A USP4 OSBPL3 TNFSF9 TRIM71 BACH1 NFIA CBX5 GSKIP NPEPPS GLUL MET SEMA6D LIMD2 PDE12 RAB40C BEND4 RSBN1 ZNF644 SUCO PRKRA AGO1 ZFYVE26 TSC22D2 ITGB8 SLC52A2 BMP3 SDHD NAA50 VCF1 GSE1 PRELID2 RAP1B SLC10A7 FBN2 MECP2 FOXP4 ETNK1 SOCS1 IL1A SLC5A6 DVL3 STX3 LIN28A CPEB4 MAP3K9 RBFOX2 INO80D IGF1 SUMO2 RRM2 TBC1D22B NMT2 RASSF8 ATXN7L1 LZTS1 BCL2 ARL8B AGO3 LPIN1
Column: medi-103-e35859-s003.xlsx-miRWalk_miRNA_Targets-3database-genesymbol

Genes (505): GNAZ BIRC5 COLEC10 CCR1 KMT2B PKMYT1 TFPI2 ATG7 MECP2 PKP1 IL1RAP ARID1A PDGFB SLC2A1 MT1F CDKN3 TLR7 GPM6A TLR4 SLC2A2 CXCL12 DIRAS3 MAGEA3 ETFA TICRR CYP1A2 PCLAF BUB1B IL6 CAT DCN MAD2L1 GINS1 CNDP1 HAMP CP TOP2A SLC5A5 ESM1 HOXD9 LRRC59 ARID2 RAD54L RIPOR3 DBH CYP17A1 THEM4 TAGLN2 SLC25A47 LYVE1 SFRP1 MTOR CENPM DTL FASN UCHL1 FAM111B BTG2 HMMR CBR1 NFKBIA MVK CASP8 ANGPTL6 GJB1 KIF18A BMPER AKR1A1 STAT1 TIMD4 ADAMTS1 NOTCH3 TNFSF10 LETM1 NDC80 TST RBMY1A1 EAF2 FDFT1 SFN FGF19 SOCS2 GNAO1 ZIC2 WDR62 CXCL14 PBK ACOX1 CNTNAP4 CDKN2C SREBF2 PHB1 APOF CDKN1B HGF VASN ACO2 CLEC1B SHH LPA UMPS KIF18B TPX2 AXIN1 SOCS3 HHIP SKP2 PARP1 CDC6 KDM8 NEK2 FOXM1 GBA3 EIF3H ACTB ACLY CEBPB FCN2 XAGE1B GDF2 RRM2 CDKN2B TGFA CRHBP CCNF CDH13 HMGB2 TSLP HSPA5 ATM PPP1R1A TRIM24 ABCB4 NR0B2 GTSE1 CENPA INS-IGF2 KIF23 CCN1 SCD NR1H2 CENPW PITX1 KIF15 MICA TRIP13 ASPG TERT RAC1 ADRA1A CD274 RB1 CCNA1 CCL3 TALDO1 TTC36 FLVCR1 MCM2 CPEB3 GNMT CDCA8 ESR1 ACE EGF NUF2 JUN CETP ZFP36 ERP29 HSPB1 ANLN CTNNB1 MFSD2A FCN3 ABCB1 GYS2 NLRC3 ARHGEF39 TGFB1 MSH5 ORC1 CA2 CYP2E1 SOD2 ROBO1 GSTP1 SACK1D ECT2 PTTG1 AR PCK1 GHR MOGAT2 AURKA PRDX1 CENPF FAM180A MRO MT2A HJURP INMT FOSB CENPE SPC25 NFE2L2 CCNB1 ADGRG7 ACSL4 TLR9 AKR1B10 CXCL8 CYLD EGR2 HOXA10 NAT2 KIFC1 FGF4 EPS8L3 BCO2 CD163 GDF15 GLI1 SLC22A1 SERPINA4 GMNN HOXA13 CYP2B6 F2 APCS CDC45 APC IRF2 MMP2 PAMR1 IGF2BP3 SKA1 ASPM AURKB HERC5 CELSR3 PLXDC1 CKAP2L JDP2 DEPDC1B PGD AKR1C2 INPP4B ENO1 VIPR1 AFP PDK4 IGF2BP1 YTHDF2 CDK1 IQGAP2 C9 PYGL LCAT ARID1B SLIT2 MPO KIF20A CCBE1 RARA PTEN ADAMTS13 EGFR PRDX6 APLN CDCA3 FBXL18 NCAPH CDK14 COPS5 SKA3 PTH1R EXO1 TMEM70 HSPA9 ADH4 CLEC4G PNPT1 IGF1 CLEC4M CCNE1 MELK UBE2T IQGAP1 FANCI CENPU UBE2E2 MYC HMGCR EPHX1 TYMS HAO2 CD34 TRAIP LIFR ME1 EZH2 CDC25C CSPG4 IFNA1 KBTBD11 CDCA5 RSPO3 RRM1 FABP5 RPS6 OIT3 CEBPD MARCO PIK3CA IL1RN TROAP IGFALS PLVAP KMT2A CFP FOS GPC3 HSD3B2 BCL2L1 APOA1 MYBL2 TATDN1 SRPX STMN1 KIF14 CCND1 PGK1 ARHGAP11A STAT4 TEDC2 HRAS E2F1 BID DCAF4L2 CDK4 LRRC1 CD276 PDGFRL DNASE1L3 ATP5PD MBTPS1 PRC1 RND3 SLC22A10 MAGEC2 PPARG UROC1 NR1H4 EGR1 MLXIPL SSX1 MMP9 ISG15 TCF19 EHD3 MET IRS2 HGFAC NUSAP1 PDIA3 TH YAP1 PTK2 CEP55 MTBP CYP2C8 ZIC5 DPYD ADD1 RCAN1 BUB1 PYCARD CDKN2A ACKR5 DEPDC1 KIF11 FATE1 UBD PLK1 CSRNP1 TSC1 NEIL3 PHLDA1 CDC20 MAPT TNF PPP4R3C GABRD USP2 E2F8 RNF157 CCL14 CSMD1 NME1 CHAF1B AKT1 VCAM1 A2M TGFB2 COMT MT1A IGF2 PRDX2 IGF2R CAP2 COX7B2 MMP14 DIPK2B PKM IRS1 NCAPG RUMY2 TTK WDR76 HTATIP2 FGF3 ADRA2B ACACA SCAP MCM10 COL15A1 FBP1 IGBP1 MED1 MAGEA6 TCIM RPS6KA3 VSIG4 MAT1A FANCD2 IGF1R SREBF1 FST LRAT BRAF THY1 IDH1 SOD1 CD5L GLUL DLGAP5 APEX1 CRP OLFML2B KRAS PTGS2 KIF2C ZNF23 TONSL CLTRN SERPINA1 OLFML2A LILRB5 TACC3 KIF4A KCNN2 MAGEA1 KMT2C PZP ANXA4 PITPNM3 DNAJC6 ITIH3 SLC26A6 RTP3 CDT1 TK1 IQGAP3 MBTPS2 TP53 ASF1B TGM3 CDCA2 CEP131 PARK7 ZIC4 MKI67 DEPDC5 MT1E CCNB2 RACGAP1 RETREG1 CTSD UHRF1 ZWINT GAPDH NNMT CEBPA PLAC8 UBE2C SPRTN RUNX3 AADAT STAB2 GPR158 GSTM1 CYP39A1 ECM1 CYP1A1 CYP4A11
Column: medi-103-e35859-s005.xlsx-Sheet1-Gene_Symbol

Paper: PMC10843454
